Paper: PMC5377769
Source: Rummagene, which extracts columns of genes from supplementary tables. Genes are given as human symbols even where the study used another organism, and not in the table's order.

Column: zbc4519.nxml--Symbol
Caption: FASTKD2 (19, 20) (Fig. 1B). From this analysis, we identified 12 new MRG-associated proteins (**Table 1**)  List of novel MRG componentsFAST, Fas-activated serine/threonineERAL1FASTKD1MRPL47MRPS7MRPS9NOA1 (C4orf14)PTCD1PTCD2RPUSD3RPUSD4TFB1MTRUB2
Genes (12): ERAL1, FASTKD1, MRPL47, MRPS7, MRPS9, NOA1, PTCD1, PTCD2, RPUSD3, RPUSD4, TFB1M, TRUB2
